Paper: PMC11545304
Source: Rummagene, which extracts columns of genes from supplementary tables. Genes are given as human symbols even where the study used another organism, and not in the table's order.

Column: cells-13-01785.nxml-Table_1-Gene
Genes (6): EGFR, KRAS, ERBB2, FGFR1, MET, ALK
